Paper: PMC4057664
Source: Rummagene, which extracts columns of genes from supplementary tables. Genes are given as human symbols even where the study used another organism, and not in the table's order.

Column: ijms-15-07139-s001.pdf-0-Gene
Caption: transcriptional expression of UPII and CK7 when cultured on MG, compared to other ECM (**Figure S1A**)
Genes (28): SOX1, PAX2, KRT7, FOXA1, CDX2, GATA4, PECAM1, RUNX2, GAPDH, PAX6, UPK2, FOXA2, KRT5, TBXT, EOMES, MIXL1, SOX17, ACTA2, MYF5, CXCR4, MAP2, TJP1, FABP2, ALB, TP63, CLDN5, AFP, TEK
